Gene lists read by software from the paper's tables and supplementary files (Rummagene). Names were converted to human gene symbols, whatever the organism studied; row order is not kept.

Genes (5): NEUROD4 EBNA1BP2 ITGA7 SLC2A1 NUTM1
Column: gb-2006-7-10-r88-S2.xls-GenesAnalysedFig3-Human_hg17
Caption: paper. Additional data file 1 is a table listing the complete collection of the **2**  Additional data file 2Shown is a table of genomic coordinates of non-OR genes shown in Figure 3  Click here for file

Genes (402): OR2T5 OR2AE1 OR6C75 OR6C76 OR1D2 OR1L4 OR52L1 OR52I1 OR5A2 OR6C2 OR7G2 OR1M1 OR52E4 OR5AS1 OR4A47 OR8G3 OR4D9 OR9Q1 OR11L1 OR8B8 OR11H1 OR2L8 OR52E1 OR51M1 OR14L1 OR2J3 OR52E2 OR56B4 OR5K4 OR6C3 OR4D10 OR8K3 OR2F1 OR2AK2 OR10AD1 OR6K3 OR52J3 OR6B1 OR4D11 OR6A2 OR52A5 OR1D5 OR10H3 OR51G1 OR1C1 OR2T11 OR4E2 OR5D13 OR2AG2 OR11G2 OR52P1 OR8U1 OR8G5 OR10J1 OR2M3 OR7C2 OR2T33 OR1J2 OR4K2 OR7A10 OR6K2 OR13J1 OR2H2 OR7D2 OR1L3 OR10K1 OR5K2 OR10Q1 OR13C5 OR2T1 OR10A5 OR13G1 OR51I2 OR2J2 OR4K13 OR4F6 OR2I1 OR13F1 OR6Y1 OR8S1 OR5AK2 OR8B3 OR56B2 OR7C1 OR4A16 OR4Q3 OR4K3 OR2K2 OR4X2 OR2L5 OR52B4 OR13C3 OR2B11 OR1A2 OR1K1 OR9G4 OR9A2 OR51T1 OR6C65 OR51D1 OR10Z1 OR2V1 OR52E6 OR52B6 OR8H2 OR10D3 OR4A5 OR8K1 OR2AG1 OR6N2 OR12D1 OR4E1 OR13H1 OR4M2 OR8K5 OR1L6 OR52W1 OR4P4 OR2A25 OR2S2 OR3A1 OR2A7 OR10T2 OR51S1 OR52H1 OR4N4 OR5H6 OR14A16 OR4X1 OR2T3 OR1G1 OR51I1 OR10AC1 OR4D1 OR4F17 OR11H12 OR4C6 OR51A4 OR4F29 OR4C15 OR5K3 OR10C1 OR2T4 OR2T7 OR9K2 OR2B8 OR6C74 OR5D18 OR2M4 OR52R1 OR3A3 OR5L2 OR2L3 OR52N2 OR8I2 OR8B2 OR5AU1 OR51V1 OR5D16 OR2D2 OR5M1 OR5H14 OR5M11 OR2T34 OR1L1 OR10W1 OR5P2 OR6F1 OR14J1 OR4S2 OR2A5 OR13C9 OR6C4 OR2AP1 OR1S2 OR5AC2 OR4F21 OR2A2 OR4K5 OR8B12 OR1S1 OR6C70 OR1E2 OR52K1 OR2B3 OR4D2 OR8D2 OR2AT4 OR52N1 OR10A3 OR10S1 OR8U3 OR2L2 OR10H2 OR1Q1 OR13C2 OR4F5 OR2B2 OR7G1 OR2W3 OR10A4 OR51B2 OR10H5 OR10AG1 OR2T10 OR5H2 OR5T1 OR10G9 OR8G1 OR5L1 OR2A42 OR6X1 OR1A1 OR9A4 OR4B1 OR2T29 OR51F2 OR1I1 OR4D6 OR14A2 OR2M5 OR10R2 OR2J1 OR2A4 OR4C12 OR6N1 OR5B3 OR2A14 OR10X1 OR5W2 OR5H1 OR5T2 OR2T27 OR6P1 OR51A2 OR7A17 OR13A1 OR11A1 OR1D4 OR1L8 OR11H6 OR51Q1 OR5B2 OR10G3 OR4C45 OR1R1 OR6K6 OR5J2 OR2A1 OR56A3 OR10A2 OR4M1 OR52M1 OR13C4 OR2V2 OR52I2 OR6T1 OR10G8 OR2T35 OR8H1 OR2AJ1 OR10J5 OR6S1 OR5M9 OR14C36 OR5C1 OR6V1 OR9Q2 OR51G2 OR7D4 OR12D3 OR9I1 OR51E2 OR2T12 OR13C8 OR5B17 OR4K14 OR2D3 OR11H2 OR2F2 OR5T3 OR51C1 OR5A1 OR51B4 OR6C68 OR2H1 OR10H4 OR13D1 OR1J1 OR5AP2 OR6M1 OR8A1 OR10K2 OR4F16 OR5K1 OR11H4 OR10J4 OR1N1 OR8J2 OR5B12 OR1F1 OR52B2 OR56A4 OR10G6 OR8J3 OR7G3 OR10G2 OR4F15 OR4F3 OR56A5 OR51B5 OR7A5 OR52D1 OR8D4 OR1B1 OR4N2 OR51L1 OR4L1 OR6B2 OR2B6 OR2Y1 OR2W1 OR5D3 OR4S1 OR2G2 OR4C46 OR2C1 OR10P1 OR52E8 OR10H1 OR5B21 OR1E1 OR4A15 OR1N2 OR2M2 OR2L13 OR2G3 OR51A7 OR4K17 OR11H7 OR52E5 OR5M3 OR51E1 OR56B1 OR4C13 OR4K15 OR5P3 OR5H15 OR4C5 OR5BS1 OR51B6 OR52N5 OR3A2 OR2T8 OR6Q1 OR8J1 OR4C16 OR4K1 OR1J4 OR9G1 OR5I1 OR6C1 OR8B4 OR2G6 OR2A12 OR14I1 OR8H3 OR5AR1 OR10A6 OR6J1 OR9H1 OR5M8 OR12D2 OR52K2 OR4C3 OR52A1 OR4D5 OR10G7 OR2T6 OR2T2 OR6C6 OR4C11 OR4N5 OR10G4 OR8D1 OR5D14 OR5M10 OR5AL1 OR5AN1 OR10V1 OR2Z1 OR5V1 OR56A1 OR51F1 OR4Q2 OR52N4 OR2C3 OR2M7 OR6B3 OR5F1 OR14K1 OR10A7
Column: gb-2006-7-10-r88-S8.xls-HumanORsHg17-name
Caption: mutual sequence identity of aligned OR gene pairs identified by GENETALIGN. Additional data file **8**  Additional data file 8Shown is a table of the genomic coordinates and cluster assignment for all OR genes used in this study  Click here for file

Paper: PMC1794568
